Gene lists read by software from the paper's tables and supplementary files (Rummagene). Names were converted to human gene symbols, whatever the organism studied; row order is not kept.

Genes (13): BAG6, C2, C3, C4A, C5, C6, C6orf47, C7, DIO2, F2, GPANK1, PLEKHM1, PRB3
Column: 12879_2025_Article_11087.nxml-Table_1-ID

Paper: PMC12065274
